Source: Rummagene, which extracts columns of genes from supplementary tables. Genes are given as human symbols even where the study used another organism, and not in the table's order.

Genes (6): CCL2, CXCL1, CXCL10, CXCL2, CXCL8, GAPDH
Column: ijms-25-09485.nxml-Table_1-Genes

Paper: PMC11395421
